Paper: PMC6369536 (part 1 of 4)
Source: Rummagene, which extracts columns of genes from supplementary tables. Genes are given as human symbols even where the study used another organism, and not in the table's order.

Column: LSA-2018-00228_TableS5.xlsx-Sheet1-HYPERmethylated_rho0_Δ_mCG_0_v_ρ
Genes (39): JUNB NLRP3 MCTP2 KSR1 CBX2 ZNF117 RUNX1T1 PDE12 LIF SPATS2 COX5A DLX1 KDM6B ABCG1 HPSE SEMA4B TRIB2 SOX4 SOX13 PPP1R9A FGF9 ZNHIT1 SH3TC2 TCEA1 NDUFA11 DGKE KLHL29 BHLHE40 KLF3 LUC7L TFAP2A MAP3K12 NCOA7 CLCN6 PFDN6 SPC24 PIK3CD SIM2 PLD6

Column: LSA-2018-00228_TableS5.xlsx-Sheet1-Unnamed_1
Genes (23): ZNF304 LAMA4 RBM15 SPATS2L MYEF2 ZNF836 TRIM27 TXNIP MANSC1 VASN TSPYL4 SLC40A1 LRRC15 GREM1 LNX1 DLC1 ZNF268 ADAMTS1 SNN FOSL2 KIF1A MAGEL2 ZNF776

Column: LSA-2018-00228_TableS5.xlsx-Sheet1-hypomethylated_rho0_Δ_mCG_0_v_rho
Genes (21): RSPO2 SAXO6 DIP2A LRATD2 PDGFD CDCA2 H4C2 C1orf52 BRCA1 RGS4 ENO2 GDPD1 GPATCH2L FOXF1 MEGF11 CLMN DST DNASE1 DNAH1 PCNX1 ISG20L2

Column: LSA-2018-00228_TableS5.xlsx-Sheet1-Unnamed_3
Genes (16): COX18 SLFN11 ADAMTS5 WNT7A IDH1 DCC TBX3 ELOVL6 ATF7IP2 NOVA1 COL7A1 ZNF391 BMP2 XYLT1 STK17B BMP4

Column: LSA-2018-00228_TableS1.xlsx-Cluster_A_H3K9ac_Depleted_DEGs-HGNC_Approved_Gene_Symbol
Genes (1928): GPBP1 ACVR1 ACO2 ASB13 NUP214 EI24 LAMP1 FKBP1B ATL2 ELK4 HES2 BTN2A2 DCUN1D3 GPR146 TNFRSF10B TNFSF12 NECAB1 CC2D2A HERPUD1 RBM24 SFRP1 ZNF460 ZC3H12C TLE4 FOXRED2 RNF125 GOLGA3 SMS NIBAN1 CDKAL1 MTNAP1 MAP4K3 PNMA1 PPP4R4 MME CLU PTPRH USP25 RPS24 DPF3 SAMD4A TC2N CRLF1 LMAN2L GDPD2 P4HA2 CDH1 ZNF215 ERC1 CEBPG AKIP1 CCN1 CYGB NIPSNAP2 KLHL42 CERK LRRC61 SNN KDM3A DEPTOR DAPK1 PDE5A NOL9 MTHFD1 DTNBP1 SCO1 YAF2 ERRFI1 CYB5D2 BCL10 SKP2 MAP6 CA11 RAB36 ABHD17B ALKBH8 SHISA7 ZNF461 INSIG1 ST6GALNAC2 NIPSNAP1 POLG PHF23 CYB561 ORC2 RRP36 MGLL ARG2 MOB3A DHDH ASIC1 HMSD NR2E1 EN2 AREG OLFML2B CACNB4 MSH2 RPA1 CREB5 SPPL3 AGPAT3 TBC1D10C TMEM65 PPEF1 ARHGAP31 TAPT1 SOX9 MYB AVPR1A FAM222A MMACHC CD83 HAND2 PCNT ATRNL1 LRTOMT ZNF391 DNAJC5 ASGR1 PLRG1 TRMT10A GJD3 CAMK2N1 MAFF RRP8 RFX3 CAT DCAF4 BAG1 PLCB4 FBXL3 SERTM1 GCNT1 GOT2 H4C14 CEP250 MYOM2 PATZ1 SPATS2L SLC7A8 RBMX2 RAB12 FDFT1 ERICH1 COQ10B NRDC LURAP1 KLHL9 BBS10 TMOD1 TSPAN14 PCGF1 MAP2K5 MRO SNX18 OXSM CLCNKB TPRG1L ZNF488 SENP7 SNX1 NARF TOE1 MYOCD MOSPD1 PCTP PFKM RAB27A ZBED8L PTHLH PRR35 ETFA TGFA SETDB2 PTGER2 PAM IRGQ EPHA7 INHBC EIF2AK1 STARD4 RNF26 WDR81 CCDC121 PSTPIP2 WNT16 LGI4 HR BEND5 NDUFA10 FHL1 SUPT7L ZNF48 MMAB NCAPH BBOF1 IST1 PLPP3 BICRAL MTHFD2 LZTS1 DDX23 COPS8 SEC23IP DUSP26 FXN ZNF552 ITGA3 ALDH1A2 SYTL4 AFG3L2 CRLF3 TIAL1 YPEL5 RIMBP3B TULP4 ZNF417 AKNA SEC22B FCGBP TRIM7 KEAP1 BOD1 TUSC3 INPP5K LAMA4 SUCLG2 EPHA4 AHCTF1 PLCH2 ECI2 PDE1B QRFPR CYP1A1 SLC4A2 RHOB LURAP1L HCFC2 CYP20A1 EXOC7 LRRFIP1 PDIA4 CYTH1 TSPAN7 FCGR1A PADI2 KIZ SLC25A44 RBBP7 RAD51B ZNF786 GGACT CARS1 TCEA1 CSNK1G1 CEP70 IVD TGM2 LGR5 TERF1 S1PR5 CSRNP1 PTPN12 GTPBP2 CLP1 ZNF79 PARN SP6 KCTD1 AQP4 NMI HSPA14 NFIL3 SPICE1 PRKAG2 NPTX1 PTPN21 ZNF639 ZNF555 KIAA0825 PRIMA1 CA13 EML6 TMEM98 FADS1 RAPGEF3 SACK1D SYNDIG1 MELK RBMX CPSF7 STARD7 H2BC21 MORN3 CACNA2D3 KCNJ5 AACS HBP1 SAYSD1 DLGAP1 EMP3 GTF2H2 JUN PEX13 RCAN2 KIF23 KDM7A LSS PLEKHA1 IGFBP5 INTS5 TAF5L ATP6V1C1 DRAM1 RARG RGPD5 MATK CD68 VEGFA ETV1 ZNF467 CRHR2 TRPC4AP NPEPPS SLC13A4 UBIAD1 DNAJC21 CCND2 ZBTB38 DCLRE1C ACACB PYY PLAG1 CHST11 EARS2 ENOX1 VASH2 RALA ZNF229 SHROOM3 NLRC5 CELA2A GM2A PUDP ZNF670 SGTB FAM204A YARS1 SHD GUCY1B1 CNN1 MTARC1 SLC2A4 TMEM231 BRMS1L ARL6IP1 AP3B2 PRC1 PALB2 FAM163B EBF4 CAPG CKAP2 ZYG11A GDNF ATOH1 EXPH5 ZNF860 CES2 ZNF524 CMBL CDRT4 SLC25A27 DHRSX BMPR1B TSC1 CDYL SLCO2A1 CDC7 FILIP1 NUP50 LHFPL4 XRCC5 RALGPS1 LDB3 PACC1 DNAJC12 RGPD6 ASXL1 TMEM131L GPATCH2L ZNF672 SPATA6L SRBD1 KBTBD11 TRMT1L NKX6-2 CUL4A RAB6A MINDY3 ARHGAP21 TBPL2 ITGB3 PTPDC1 TBCEL RABGAP1L NAMPT TMEM185B CEP89 IL15RA MMD UBE2D4 GDAP1 MVB12B LASP1 TMEFF2 TMEM178A LTBR TRERF1 TAGLN2 IVNS1ABP RNF6 TLCD3A METTL22 GOLPH3L SLC29A3 C3orf52 ATP12A ALDH1A3 TULP3 SIGLEC11 ZDHHC5 NXT2 CDC14A KIFBP DTNA CTNNBIP1 RAB2B ANAPC5 XKR7 KRT75 ANO7 HLF TMEM43 PTGER4 PELI1 SOX1 SKIDA1 PDLIM3 ARTN SCN8A HNRNPM FBXO36 DNAH2 PPP1R15A PPP2R3C ADRA1D IFNAR2 APEX2 POLR1E KLHL10 IQGAP3 MARCHF8 ICA1L LAMB1 DNAJA1 SUFU RIMBP3 LAMP3 MBD6 TUBD1 FGF9 GPC2 VPS18 TRIM72 ZBTB14 NPHP3 NOL6 FSTL4 CNTNAP3 EHBP1L1 PITPNA EIF4G2 PCBP3 UMPS EPDR1 ATOSA ZBTB1 ATP1B2 EIF2S2 SDHA NPR1 NRF1 TGFB2 TCAF1 SURF4 PRNP SCN2B PIP4K2B BRD2 PTGR2 NPPB PPARG CSRP2 SOHLH2 NCOA5 ZMPSTE24 MEPCE R3HDM2 CENPA MAP2K6 SLC1A1 SATB1 NDNF POU3F2 FLOT2 MAP7 CENPI GFM2 PARS2 MARVELD1 BIK VPS4B RARRES1 GNL1 MXI1 LPAR1 UPRT ZNF367 DNA2 PCDHGA1 TMTC4 IQCE TRIB3 ENDOU METTL9 IFT22 RGMB POU3F1 NOL4 RXRA POLR3B R3HCC1 PLK1 PHLDA1 MAPRE2 RERG PXDC1 FASTKD2 CHMP3 ARFGAP3 HHIP ZNF451 VEPH1 ISM1 LRRC8D ZNF277 IL17B ANKRD31 TNNC2 FAM120AOS RNF152 CORO2B BCKDK MAPK1IP1L CHAC1 GINM1 EIF2B5 PKNOX1 MRPL49 EHHADH JMJD1C TFPT C12orf43 ZNF324 HMOX1 INPP1 TRIM69 MTMR7 GRIK3 UBE3B SSBP2 ATXN7L1 TRIM39 TNFRSF10C CREBRF CABP1 MFSD2A NUBPL KDM6B OPTN VSTM2B KLLN FHIP2A HAPLN3 INTS4 GABARAPL1 LYSMD1 SCAMP5 LYSMD3 GRM4 COG3 ATOH8 HSF2 GTF2E2 INSYN2A GPN2 TBC1D13 RPL17 EMC10 LEMD2 PPP4R1 BAG4 C10orf67 MCM3AP NOTUM TBC1D30 ALDH4A1 ETFDH DDIT4L TEAD3 KAT6B PIK3CD PDGFD TECPR2 GBA1 MICB RNF111 MAPK7 TOR1A ASNS PLPP7 GLDC RAD9B MYBL2 ESM1 SLITRK3 TAC1 FIRRM MDH2 LYST BEX2 TAF1D SP4 MAPRE3 NARS1 SYK OPA3 GLUL OLIG2 F2R KLHL2 AP1S1 SYNGR3 TBC1D23 TMEM59L LONRF3 PDK4 AMIGO1 ARMCX4 RBM18 PRMT2IP C19orf12 OTUD1 FGF18 MYT1 DERL1 TMEM45A RDH10 ARID3C CACNA1G CSRNP2 SRL OSMR ZFAND2A FXR1 BMP6 KATNA1 MARCHF7 BDKRB2 FNDC5 LHX1 SLC46A1 SCN3B SIX1 SAV1 COQ8A BTN3A2 RNF145 UBE2J1 ATG4A SLC16A1 ADI1 ALAD COBLL1 IL11 ZBTB45 MCOLN2 GPT2 B4GALT3 CCDC61 GRAMD1C STYX DTL ZNF416 STRBP INTU CACNA1C CASP3 SLC39A1 FOXP1 TMED4 SLC8A2 PROK2 ARHGAP1 TRMO PPP3CC KCTD12 ARMC3 EFNB2 UBA1 AK7 CPA5 GOLGA2 PLK2 PPL SMTNL2 SCN1B BASP1 TSPYL1 TTC39B CPNE5 AGTPBP1 EMSY ERCC6L MCAM CCNF ANKRD12 CFAP57 RHOQ DARS2 PDPK1 INTS3 PSD2 SHTN1 COL12A1 PMPCA DDX42 TMEM131 ZSWIM3 AHI1 ADORA1 SFXN3 SLC38A4 ATP6V0E2 OGT VPS50 C6orf52 CHST1 DSCC1 TAX1BP1 BCOR SLC35A5 PRKAA1 TFCP2 TENT5C HSPA9 CD8A CABLES1 SLC35A4 CITED2 WDR4 ZCCHC14 PDP1 C9orf72 LRFN3 MAL2 PCCA STAM2 CDK5RAP2 GEMIN8 STX16 TUT4 CTNNAL1 PGBD2 IQGAP2 PYCR3 SLC7A5 SOX4 MXD1 MED20 NYNRIN ARRDC4 ASPDH ATAD1 IARS2 SESN2 PIGA KCNJ12 HNRNPUL2 CCAR2 PLCE1 SEPTIN5 TMEM39A IFNGR1 S1PR1 CTSD INHBA TOR1AIP2 SLC27A4 LMO3 RAB28 SLC7A7 MTFR1 RAB27B OSBPL2 FAM131C ERLIN2 ZMYND11 FCMR RAB3GAP1 PTPRO HCN4 FGF19 C22orf23 DDX60L TLK2 POP1 OSER1 RET PHLDA2 CHMP6 PDF KLF4 FAM217B CAPN2 GMEB1 UAP1 TMEM135 PPP1R10 CSDC2 HDIP1 INTS14 DNAJB1 DHFR LRRC3 TRMT5 SHMT2 NT5DC3 SCD SLC10A4 EMG1 CSTF2 POLDIP2 ING3 PSKH1 NEFL ZIK1 NDRG4 NUCB1 DHCR24 HMBOX1 PLEKHF2 HMGXB4 SLC40A1 ZNF551 NAA40 CEP76 SLFN11 S100A2 AK4 FBXO33 SUMF1 ZNF425 TOLLIP TEX261 LAMB2 PTP4A3 PHF21B RRAGA THEM6 TXNDC11 ABTB3 TMX1 ARC KCTD21 SRRM1 ALDH9A1 UVRAG FOXM1 DYNLL2 TNFRSF1A SNAP47 CLDN4 MASTL TMEM229A H4C12 VTI1B NDUFS2 MGAT1 SDCBP2 RARS1 MED29 ARK2C ERMAP PPM1K KDM8 ZNF160 NOL4L RUNX2 PICK1 HLA-E TRAF3IP2 RBM15B RTL8B PER1 CYP24A1 JDP2 CDC20 DLG2 RINL PLEKHH2 LMO7 STAC2 MSANTD4 ZNF697 ARID4B SKA1 TRIB1 IDH1 NDRG3 HMGCS1 SGCE PCF11 FGFR2 RHOU TNNC1 ATXN2 PPFIA1 FNBP4 ITGB4 SLC16A10 SLC24A4 IRF2BP2 CDCA7L GALNT11 EIF1 SPNS1 SH2D4A BCL7B RND3 NLRP14 ATMIN FAM131B RCAN1 RASSF5 ACTR6 CXCL6 VPS37A UTP20 PUM3 WNT3A PRDM11 AJUBA F8 CCND1 PIP5K1A EGLN1 TPK1 ISG20 WDR47 SCNN1B ASS1 ANXA6 EFCAB6 POFUT1 CXXC4 ABHD15 VCP MORN1 DHX37 PCBD2 DPH2 YY1AP1 RBM15 ZC3H4 EFTUD2 SYP EDA ANO10 RIMS2 ALDH1B1 TMEM151B CCDC85C XRRA1 CTR9 UNC13A SRD5A3 SLC35F6 NAGA ZCCHC24 ACP2 TTLL7 TPM4 OTX1 GRIN1 KATNBL1 ZNF71 RASA3 ZNF275 PF4V1 DLGAP2 DOLK TMC5 TCTN2 EFNA1 SHC2 OTP RAD54L PLCB2 NEDD1 PRKCQ SLC25A46 TNFRSF12A NT5DC2 FECH CAV2 GATM C6orf141 CCDC68 ULBP3 PDE7A PNPLA3 PRDX3 NEK8 CPEB2 HOXB13 CDHR2 PMVK SMOX MYPN LAPTM4B RASGRF1 WDFY2 ZNF567 TACR1 L3MBTL4 SLC61A1 DLX3 ATG101 DUSP1 WBP1L ANKRD11 LRCH1 SHPK TARS2 GABRR2 TMX2 SFXN2 TMEM278 FMNL3 RNF138 NELFCD SSTR2 DEPDC5 RSPO1 APLN IGF2 BEAN1 CDC42EP3 C1R TMEM200A CNP PDK2 OXR1 SCAMP3 ASPHD2 NRP1 TIPE1 PIGV APEH USP3 MOXD1 PRDM6 MAP2K4 B3GALT6 NTF4 BMP3 MYC EXT1 KLF6 MKNK1 ZFAND3 PHKA1 ST7L MEAK7 PARP12 PIAS2 HAUS6 TRPV3 ELF1 SHBG GZF1 TMEM18 VAX1 LRP8 LGALSL MTHFR RAB39B FRAT2 ATG7 ULBP1 GNA12 CNTN1 CCDC91 BORCS5 CHD5 E2F8 SH2D3C KAT14 CCDC117 XBP1 RBM14 XPNPEP1 OLFML2A UBAP2 MSANTD3-TMEFF1 OXGR1 CCNA2 ZSCAN5A ZBTB7B QSOX2 SEMA3C ZNF37A GYS1 RAP2C ZSCAN25 PIM1 ZNF711 MMAA TNFRSF19 RIOK3 SSRP1 OLFM2 COXFA4L2 GPRC5A CEMIP MBLAC2 PITPNC1 CABLES2 DCTN2 ZSCAN12 MTRR VPS33A PPP2R5D FAM110B MIOS WDR77 MBNL2 LETM2 SPOP IL17D POLR1D RNF216 BEND3 H2BC11 PEA15 ZNF284 SH3KBP1 PTBP2 YWHAQ GPR78 ATG4C RAB3D GID8 GAB3 PARP2 SNCAIP GPR3 GNPDA1 CPOX GRPEL2 ATP6V0D1 XYLB LHX6 REEP3 CPNE2 SATB2 TAF9B RHEBL1 DAG1 CA2 TMEM168 TFPI ZNF354B GAS2L3 DHCR7 CPLX2 TRIM47 SDHC AP5S1 STAMBPL1 PIK3R4 ISG20L2 ZSWIM6 TRIM36 PFAS GNPAT MTFP1 SLC25A25 ADGRG2 ROBO2 CTTNBP2 PRKRA CPEB1 PRPSAP2 SNTB2 NAP1L3 NAIF1 ZNF805 MYL12A CHRDL2 CLSTN3 FIBCD1 DCAF6 NRL CCNG2 THSD1 CCDC174 ZDHHC16 CUZD1 NHS ZNF544 CEP85L CHRNB4 NOD2 TTPAL TPCN2 KLK4 ATL1 KCNK9 DCLRE1B FSCN1 ADAMTS7 GNAI1 HECTD3 CNOT4 NEFM SLC25A15 RIMBP3C RPUSD4 ENO2 STX2 OLFM1 ZNF445 UBE2QL1 CSPG4 IFT54 BMF AKR1B15 FRMPD4 NBPF1 GADD45A THRAP3 NRXN3 MAGEE1 TMEM100 FYN FST ANKRD42 TENT2 OGDH RUVBL1 PRKAR2B HIC1 HEY2 SACK1H HSDL2 ITIH5 CYP2U1 CEP57 ZNRF3 DESI2 HPS6 CALY LIPT2 PLA2G10 GEMIN4 RFFL TDP1 MTCP1 MAOA BTBD10 SHISA2 LBH HIRA SFPQ GALNT3 RAB9A DLAT ID3 RIPPLY2 PPP2R5A GOLGA6L10 FSTL3 TRPC4 ADAMTS15 CYB561A3 ZNF718 GINS1 CENPE CSRP1 PRKAR1B BRD8 SMG6 DEPDC1B CCDC157 RNF115 BLOC1S3 PSD4 ZNF772 TNNI3 SLC30A3 DNAJB5 BBS9 UBOX5 GLIS1 ERCC8 TM9SF1 CASQ1 RBM39 JAKMIP3 LDLR TMEM167B SLC38A12 SLC22A15 PLD4 SPON2 BICD1 TIRAP DUSP3 CCDC8 CCNJ TIMELESS PALM3 MYNN ARMCX3 MYO1B TOP1 TCTA FAM219A MOCOS ZNF599 MYD88 POLR3H CCNB1IP1 SPRY4 PCDH7 RETREG2 BCKDHB RIPK2 LARP6 ZNF747 CKLF CD274 PPM1J ENO1 NLGN1 FIBIN TTC36 HAS3 CCNE1 LINS1 ADRB2 DNAJC16 ARHGEF2 TPP1 HS6ST2 PHC1 SMIM12 DACH1 SH3RF2 IPO4 SFXN1 MTURN MIPEP ITGA5 HSD17B14 APH1A SLC35G2 NIPAL4 TMEM272 G3BP1 WNT5A SLC49A4 INA ACAT1 NDFIP1 GAD1 TMCO4 CSGALNACT2 GPLD1 FBN3 STX12 ELAC1 UBE2W NEDD4L STK3 ALG1 MAML2 TES IL10RA ZNF480 KLHL14 RTL1 SYNPO RNF122 INPP5F PPIF ERI3 REM2 RBAK ITGA7 KLHL13 WNT8B ATXN7L3 DCPH1 TMEM79 TMEM218 DLST CHTF8 NUDCD3 LONP1 PDCD5 CGN GPRASP3 TBC1D25 FOXB2 RHPN2 ADAMTS14 B3GNT2 BAHCC1 GPI KREMEN1 PRPF18 DCK LY6E PIK3R1 FBXW7 TRIM14 CCL27 DCUN1D2 PTPRM KCTD2 ATXN3 ZSCAN22 KMT2E CALM3 HECW1 ZBTB35 AMER2 PMEPA1 PIPOX TBL2 SNX8 BBS5 POC1B GRB10 PMAIP1 ONECUT3 BEST1 ORMDL1 FBXO32 STXBP5L TBC1D14 CBX2 CDC42BPG HDAC1 NUDT19 DISP3 PIGM SCD5 CASP8AP2 LACTB MDM2 GPRASP2 CDC25A RCBTB2 ZNF324B ATP2C1 CHAMP1 COL6A2 PREB KCTD15 TRIM24 PRUNE2 CHURC1 FOXO4 TSC22D3 CTH DLGAP5 CGRRF1 KCTD3 RIPK1 DCTD PRCD AKAP1 CALCB GSK3A ATP6V1G2 DRG1 MACROH2A2 PDE3B NSDHL FZD1 MAP7D3 ZBTB2 GADL1 C11orf96 SYT17 KHDRBS3 SCAMP2 RHEB KCNG3 GKAP1 IFRD1 BSPRY SCARA5 BEND6 TMC7 PRPF4 PCID2 FAF1 PHYHIP ULBP2 CDCA4 HIF1AN ZDHHC3 ZMYND8 MYO3A VGLL4 SPSB4 CHST10 U2AF1L4 ANXA3 DGKA RGS9 PEX5L PLAGL1 DLG4 UBE2L3 AGGF1 SCAI TM2D2 ATF3 KCNQ5 CPAP TMT1B UBE2H MN1 GUCD1 EMILIN2 ADM XXYLT1 HEXB FOSL2 PLPBP SNUPN TRMT11 CCDC160 TUSC2 ASRGL1 SLC38A7 EXTL1 PDGFB EIF4EBP1 SLC25A11 SLC6A9 DBNL BCL2L1 BTG2 GPAT3 UBL4A GADD45B CPNE1 RPS6KL1 PPM1B CRYBG2 TSPAN1 SLC9A8 NID2 MAPKAPK5 FMN2 CCDC171 ATP5F1B SEPHS1 CUL1 BORCS6 SKA3 TFDP1 HMGA1 ZNF529 FAAH2 APLP2 MRC2 ARMC1 KDM1A RXYLT1 ACLY METRNL GOSR2 STX3 PPP1R18 VWA2 YOD1 ACAD11 FAM117B ESRRB DOP1A ABAT GDF15 TNC ZNF121 NEK4 MICA OAZ3 ERGIC1 ESPL1 MYOF ANKRD36 ANLN TNFRSF10D ITGAD TARS1 RNF121 HERC4 LRCH2 PURA NGF IDI1 DDIT4 EPHA8 TTC19 CCDC97 HMGCR SLC4A9 EIF1B HGH1 MORC4 NES PCNX2 MCM4 SLC3A2 ZNF629 HSD17B7 FEN1 SPATA7 FA2H LRRC20 PPTC7 GEM CADM1 CDKN1A C16orf46 EBF2 OTUB2 NFE2L2 CDSN SETD1B AMN1 ACSS3 TFB2M RAB35 SDC2 SFTPC SAXO2 LAMC2 PTGES CDC42SE1 BCAS4 FUT1 SNRNP40 TENT5A MAP1A LMNB1 ITGB2 L1CAM CLDND1 DUSP9 AVEN FGF5 FAM81A KIF24 PALLD RNF169 ATP6V0A1 PSG4 CDCA2 AZI2 MOCS3 WARS1 GUCY1A1 UTP14A HNRNPA0 PHF10 PDE2A TWSG1 ARMC7 BNIP1 DNAH14 TSTD2 TRIM6 FRMD5 HACE1 NPB EML2 MERTK HOXD12 HADH WNT9B PODXL FTCD ABCC5 OBSCN ZNF134 SEPHS2 FBXL5 AKR7A2 MXD4 NGFR UBE4B ACSF2 CALM1 PRSS12 NFS1 KRABD2 PICALM SLC16A13 POLK CDK17 WLS NTF3 TUBE1 PLAU USP2 LCORL AKT1S1 RBM11 APEX1 MCAT MIA2 YY1 P2RX5 CFAP52 RITA1 SYS1 FNDC4 ADISSP MYADM RASL10A OCEL1 ARL4C CR2 ZNF202 CLN5 PARVA LRRC4 LRRC75A TOR1B CADPS2 MCF2L2 AURKA GFPT2 C1orf115 IBA57 DUSP5 ADCY10 DPF1 DNAJC1 SPOCD1 MANEAL LEPROT KCNH3 PPP1R3B TIPRL KLF7 CFAP58 HPSE PRR4 ETV5 VAX2 CA14 UBTF EOLA2 MARCHF5 DHDDS KBTBD2 SYN3 GATAD1 ALDH3A2 PIP5KL1 TMEM250 CD59 YKT6 ATP8B3 MTCL3 SF1 SLC2A3 MMP15 LPIN1 NHSL1 FEZ1 NIPAL2 RP1L1 SOWAHA CD47 GABRB3 GLYR1 PRPSAP1 SCRN3 KCNJ8 FAM47E PREP APMAP ACOT9 COP1 IFT70A ZFPM2 POGZ UNC79 CPPED1 UFSP1 RUNX1T1 TOB2 ARF3 CNIH4 HYAL2 DHX57 GDF11 SNAI2 PPM1D TSPAN2 BMAL1 SESN1 HOMER2 SYTL1 ANGEL2 ATP2B3 PRDM5 HBEGF DFFB TMEM268 SORBS2 VASH1 LGR6 MCM6 TGM4 SLC1A4 TSFM TTC27 SLC30A1 DUSP10 EPC2 UPP1 FREM1 SNAPC1 FUT4 SPHK2 GCH1 NECAP2 MSC IL12A ADPRHL1 TRIM67 RBM19 CHAF1B LRP12 OS9 CA8 UQCRFS1 CD2BP2 IPO13 XPOT SLF2 RANBP6 ENTPD4 SLC25A13 MANBA PRPS2 DUSP8 CHGB ZRANB3 ZGRF1 NEIL2 ADRA1B CRY1 GDAP1L1 TNFAIP1 DLL4 SLC15A1 C1GALT1 RGL1 KCNC3 MIPOL1 RPL7L1 SRGAP3 RBMS2 CLIC1 GPRC5B PRRT3 HMMR QPRT TBPL1 S1PR3 RETREG3 ZNF569 FHL2 OSCAR EPB41L1 STC2 ZNF12 PPM1H CCDC50 CCN2 ME1 LMCD1 VGLL2

Column: LSA-2018-00228_TableS1.xlsx-Cluster_B_H3K9ac_Enriched_DEGs-HGNC_Approved_Gene_Symbol
Genes (64): LRP1B CYBB COL23A1 CHD2 RAD54B LMOD1 TLE1 PCCB CMSS1 SLC2A12 STAG1 RUBCNL DIPK2A RTF1 TMPRSS3 HNRNPA1L2 RIN3 COX19 WRAP53 FHIT HS6ST3 GALM C17orf78 CLN6 CAMTA1 LRRIQ3 MAP2 BCAS3 THADA NEGR1 ZNF483 DMGDH IL31RA HOMER1 DCLK2 PKP2 CD44 ZC4H2 MAPKAP1 MCCC2 LDAF1 WWP2 PHACTR1 UBL3 PRR5L RTN1 ACSL3 WWOX ARL13B ARSJ HMGCLL1 RYR3 RORA HNF4G AMPH INSC MCTP2 ADGRA1 FAM184A MAML3 SOX5 HIBADH SYTL2 CLMN

Column: LSA-2018-00228_TableS1.xlsx-Cluster-B-Pathway-Molecules
Genes (18): FHIT RORA AMPH RYR3 COL23A1 WWP2 HOMER1 DMGDH STAG1 HIBADH CYBB GALM HS6ST3 CD44 ACSL3 HMGCLL1 MAML3 PCCB

Column: LSA-2018-00228_TableS3.xlsx-Summary_DEG_Lists-1_615_Upregulated_DEGs_all_probes_up
Genes (1555): PPP1R12B ATP6V1C1 CCDC97 EIF3K DIAPH3 PPP1R12A MYO19 ADD2 FAM20C COPG2 KLHL21 CSPP1 PVR BOP1 SKIC8 SH2D4A FOXM1 KIF7 FAABTP MANEAL RIDA IGF2BP1 ABCF2 BNC1 CHRNA9 TMEM147 UTP4 LMNA PRAG1 IDH3A SUV39H2 GRINA UBA2 SLC16A7 SPDL1 PAK1IP1 PRPS1 KITLG DIS3 AURKAIP1 CAND1 APCDD1L GPR50 TGFBRAP1 CD22 TMEM178B WNK4 UQCC3 CLN6 DDX49 LPAR3 SMUG1 UCK2 PRR11 AK2 OLFM2 DAP3 SMAD6 MICAL3 NUP188 WDR74 MTPAP KMT2D POLD1 THAP4 IFFO2 PACSIN2 GMNN MCM4 SLC25A15 GTPBP4 DLD CIMIP2A RNASEH2C PLXNA4 EXOSC1 SFRP1 TRAPPC5 RPL13 PER2 COX5A RRP9 MAGOHB DGAT1 PCDHB10 NOLC1 MRPS16 IKBKG PRRX1 LEPROTL1 NOP16 ALCAM ATP5MC1 PAPPA ARF3 C1orf122 MIS18A MED26 CAVIN1 SUFU FBF1 PGM2 TAFA4 HABP4 ADAMTS6 EZH2 EFHD2 GABRD HIPK2 YRDC MPRIP VARS1 GART WDR12 PRSS23 NUP155 USP14 LMNB2 SLC2A13 TCEA1 WDR1 EPSTI1 TBCD KIF20B HPS5 SDCCAG8 DNAJC7 DGKE FABP4 SMAD5 APOC1 ZDHHC24 SMG9 NOL7 POLR3K PC NDST1 BIRC5 NUP98 NUDT5 SDF4 ACOT8 ADSL CNN2 NOX4 MME CNTRL PRPF38A TMEM163 ZHX1 NSRP1 LRRC59 MRPL21 NDC80 SLC37A2 ZMAT2 FGFR2 TAGLN2 VDAC3 CKAP2L TEF MEIOB PHAX ZNHIT6 MRPL55 ADAR TRIM24 GRM8 EPS15L1 ONECUT2 RUNX1T1 CHML SAE1 CCDC8 IFI30 EEF1D ACOX2 KCNN3 NFRKB LLPH SLC35F1 SPHK1 FBXO5 RBM10 ZFC3H1 DDX1 UQCRQ SERPINE1 TMEM255A CDCA3 BAG4 STEEP1 KIF18B CNTN1 SLC8A1 SYMPK BAG2 SNRPD1 TUBG1 C9orf78 SLC35F5 AR CCDC69 PURA SPRTN TNFRSF10B PSMD12 EME1 SLC12A9 PRPF18 YIF1A TRAPPC4 NDUFAF4 ETF1 UPF3B POFUT1 THBS2 SLC9A1 VSTM4 STK17B NUFIP1 PPP2CA GDF11 NFYC CENPI CLPB HACD1 C1orf216 CD2BP2 PFDN6 HNRNPAB PTPN14 HNRNPU INVS SHPK SLITRK2 EIF5B SMG1 PPARGC1B XPNPEP3 ALYREF SFXN2 UBQLN4 ASAH1 TMEM132E PINLYP NRG1 CACYBP ATP1A3 PMVK TBCE ACTN4 CCDC88A PPAN SOX8 PRRX2 GFER DENND1B ODAD2 FBLN2 FKBP11 PGP COA7 CPLX1 METTL26 DCPS DPM2 ATP5PO WHAMM CNOT2 C18orf21 PLOD3 RSBN1L SFXN4 TPR OBI1 RBM33 CCDC86 POLR3D MICAL2 GJB2 OGFOD3 METTL13 BUD31 ANXA1 TWIST2 DTD1 HS3ST3A1 FAT3 MICOS13 MIA MRPS25 LETM2 TUFM POLR2D NOCT TSFM NDUFA11 ANGPT1 YTHDF3 COX20 HSPB1 AEN DYRK2 PLA2G5 HEATR1 SZRD1 RAD18 SDC1 PIK3R1 MMP19 UBE3D KBTBD6 ZW10 CDK6 TBX2 IPPK NDUFS7 ANK1 CDC42EP1 SLC7A2 MRTO4 ASPM PHTF2 METAP2 PRPF31 RABEPK NAPRT ZNF703 FKBP4 DNAJC15 OLIG2 BRCA2 UPF2 APBB1IP APOBEC3B KRR1 POLDIP3 JPT1 SPEN ABHD13 RAMP1 UBE2L3 KDELR3 TNFRSF21 ADAMTS5 TRHDE ADAMTS1 ADCYAP1R1 TAF5L PSMD3 EEA1 RRP36 MAGEA3 EBNA1BP2 FAM167A TMEM80 NDUFA1 ISOC2 MON1A RIOK2 AKR1C3 SRFBP1 RC3H2 XYLB PTHLH PDZRN3 PTPN2 GABBR2 PDPN IBA57 RRP15 MFAP2 EIF3B RBM34 XYLT1 RNF40 TMCO6 TACC1 SLC35D1 LGR5 SPC25 CSTF2 KIF13A AFG3L2 MCAM ZIC3 NSDHL RRP8 NDUFAF3 MALSU1 MRPL20 BORA NCAPH ST8SIA2 COPS6 MIEF1 RTL9 UTP15 NAXE SLC25A32 RRS1 FN1 PRPF40A ATP6V0C ASH2L MAGEA6 UTP23 TRIM58 ELOVL1 ATP5F1B G6PC3 POP1 IPO11 MRPL57 TTC7A RCAN1 PFKP FARP1 GIMAP4 GATA4 KIAA1755 EVA1C FIRRM MPHOSPH10 XPO7 LSM1 RCC1 INHBB GOSR2 GPR107 RBL1 ELOF1 B3GAT1 NIPAL4 HNRNPC CAMKMT ZCCHC10 PLXDC2 TBX3 RBPMS ARHGAP4 ZNHIT1 ZNF598 ARIH2 LARP1 AKR7A2 PTGES ARHGEF7 DGKH EEF1E1 XRCC1 PNMA8A MRPL50 SCAF11 CD14 LHFPL6 SSR4 RBM12B MRPL46 PIGP FH DDX42 ASCC3 POLR2F PRELID1 MTFR1 DIMT1 PTGR1 DGKZ MAGOH GPC4 CDC20 DLX1 HOPX MPND CTTN HSPE1 FMN2 MAP2K3 PITX1 PSMG2 UTP14A PSMC3 TSPAN4 MGP SYNCRIP CENPN PYGB SNAI2 BICD2 TGS1 ELFN2 LMF1 NSF GON4L PRADC1 MTG2 RPF2 ID2 CYB5R3 SLC25A44 PSMC4 DUS3L ELOVL2 GPR158 TOMM22 ASTN2 HRH2 PDS5B MTFR2 NLRP3 C1orf54 MRPL15 PPP2R2A CENPM KRT7 PRCC RNGTT PDAP1 ZNF124 CEP192 NLRP11 RBM27 TIPIN TVP23C AMBRA1 USPL1 PARVA PHB1 TIMM50 TNFRSF11A USP24 LSM11 CDH11 BRCA1 ST6GALNAC4 MSH2 PSMD1 OSBPL8 DHX29 RASL11B SF3A3 FARSA SWI5 SCFD2 DOHH VCPIP1 VMA21 SENP3 EIF1AD SOCS5 NOL8 TEX15 POFUT3 KCTD5 DPY19L2 ST3GAL1 KCNG3 FRS2 TIMP1 PDE7A ILF3 EFNB2 HM13 URB1 KPNB1 PEX14 KLHL29 VASN UTP25 POP4 ADIPOR1 CHORDC1 MRAP DNAJC2 GRIA3 MRPS28 MRPS7 PINX1 RGS20 PTPRF COG2 GTF2F2 TOP1MT BOLA3 MICALL1 BRMS1 ERI1 GABRA2 DDX21 NUP214 PRRC2C ORC5 PNMA6A RFC3 EWSR1 PDE12 ALDH7A1 TAGLN3 FCRLB EXOC8 MED25 PES1 KBTBD11 NAPA THADA SUN3 FGF1 MRPL12 TRMT1 MCTS1 MDFIC PITRM1 FGF14 ACOT7 RPL26L1 SYNRG PLPBP FCER2 LAGE3 CUL4B PPRC1 KIF2C ODR4 ZNF696 GULP1 EMG1 KCNK5 ABHD2 SHCBP1 HAUS8 HSPA9 HPS1 RAD54B HFE ISM1 UBL3 RSL1D1 HLF ZNF354B UAP1 GREM1 USP16 DPYSL3 C8orf33 FXYD5 COL5A3 FGFRL1 TMEM14C PA2G4 MYBBP1A RPP38 ZC3H7B CDCP1 DESI1 DNAJC14 PROSER2 SLCO5A1 TFAP2A DHDDS MEPCE CCDC15 PRDM16 HIVEP3 HSPD1 DHX8 ERGIC1 LGALS1 SPATS2L TIMM29 DBF4 KCNK2 NMNAT2 EIF4EBP1 IMP4 CD44 CLEC11A BORCS8 ADAMTS16 MRPS18A HNRNPF STXBP6 WRN NOC4L NUPR1 TK1 SORBS2 NENF FOXRED1 TEAD4 MSTO1 TBC1D31 MBOAT2 FNDC3B GPAT4 TMEM201 MYBL1 WWC1 SPTLC1 SH3BP4 POLA2 PIP4K2A TIMM22 PAM16 API5 AOPEP ZNF367 COL16A1 ANGPT2 SNRNP25 DTYMK PRPF4 SELENOI GPAA1 ASF1B DCLK1 BLM KPNA2 NDUFA3 MSRA EI24 ZMYND11 GAPVD1 FASTKD4 POP7 NDUFB7 SH3TC2 CIP2A DDX41 OSCAR GRPEL1 LTV1 HPDL STEAP1 PDLIM5 WNT10B MRPL41 AKR1C1 IRGQ ADAMTS8 PACRGL RNASEH2A GTF2H1 SRSF7 CSTF3 PRMT1 SLC25A11 CDC14B AHCTF1 ST3GAL4 AKR1C2 SLC35G1 NVL CATSPER1 CEP170 BNIP1 SPAG5 GM2A KISS1 ABCC5 PNPT1 NDUFB11 RRAS2 CSE1L CAV2 ARL4C MCM10 KIAA1586 DLL3 BRF2 FARSB SOWAHC ZNF107 CTU2 MRPS14 RNASEH1 TRIM35 EHD2 MRPS11 HEATR3 TGFB1 ATAD2 COL23A1 PAG1 ABCA1 NADK BLID LRRC47 HMOX2 SPC24 PCOLCE CWF19L2 CCSER2 SKP2 ATRIP ZNF215 PARP1 TTF1 NDUFS3 FAM20B KIRREL2 CHAF1B GAMT RMND5B CDC123 MEOX2 RRM1 SEPHS1 COL22A1 SMDT1 CRTAP LAPTM5 CNDP2 XPO6 CKS1B ARF1 GINS4 MSI2 NUF2 MPZL1 C12orf43 RPS19BP1 STK24 CYB5R5 NAF1 RP9 GEMIN6 FLNC DDX31 NUDCD1 DPM3 MPP1 ACTL8 SLIT2 AMMECR1 CABLES1 COL7A1 ZNF526 AGPAT5 RNF113A CLK4 NAA10 ANO5 AIMP1 TICRR POLR2L GABRE PEA15 PDSS1 STARD13 SCARA5 CNOT4 PAWR ABT1 INF2 CCDC3 SRCAP HIRIP3 CGREF1 PRR9 DYRK1A HP1BP3 NPTX2 NAP1L3 ZC3H13 PTPRZ1 SUCLG1 GLIPR1 MFNG TMTC1 NFASC MAD2L1 NBPF1 BCL11A ANXA2 PSPC1 RIOK1 DRD2 SLC10A3 KIFC1 VSTM1 LAMA4 IRX1 ERICH1 TRIM4 HASPIN TFB2M VGLL3 ITFG1 PNO1 NFATC2 DDIAS S100A4 CHAF1A ENOX1 S1PR3 CD33 FZD8 HS3ST3B1 FBXO31 ARHGAP11A EXO1 TSN RAB3GAP2 SHISA2 HSPA14 MCUR1 SLC22A4 FAM43B CHAC2 ERGIC2 CYC1 JPH1 SOD1 KIF18A YEATS2 DGAT2 ATAD3A MRPS12 AATF VPS26B ANXA6 FST DKC1 CCNB1 PLD6 NAT10 EBPL MRPL27 PCDH9 SEH1L TRIO BMP2 STIP1 ABHD12 CYP3A5 PBK PRC1 ESCO2 AGFG2 GFUS GDF10 ZNF175 MSRB3 GFRA1 PAX7 MRPL4 DCC SERPINF1 RGS5 TUBB4B SERINC2 ADSS2 RPRD1A SLC41A1 CDCA5 PLPP3 NEDD9 ELP3 PSMB3 PUF60 SCAF4 CCT7 KCNN4 ZNF365 SNX8 WWP2 MYADM GRWD1 FOSL2 SDHAF2 IER3IP1 RDH13 ACACA PPARD MECP2 MKI67 COX4I1 MRTFA FIS1 LRRFIP1 NOMO3 CLTB SART3 RBM14 EXOSC2 SMCHD1 PNPO SCARA3 MAP3K12 ZNF592 NID1 MEST DNLZ DTL MLX TBL3 MRPL35 ANKRD16 EIF3A COPS8 GOT1 DIS3L2 LENG1 ELF4 CALB2 ZNF587B PYROXD1 TIMM13 MTBP GEMIN5 PDE8B CCT3 KBTBD4 SRGAP1 PHF5A LRRC15 DSCC1 TAFA5 LTAP1 RGS4 DPYSL4 NCAPG MFAP3L PRR16 TNPO1 IL2RB RUVBL2 ATOH8 PSMC3IP FABP5 EIF2B3 LCTL GFM1 PTK7 FANCI RASAL2 POU3F2 JAK1 BRIX1 METRNL AXL FAH DHTKD1 SAXO6 ENDOG NDUFB10 TUNAR TOR1AIP2 POLR1A IPO5 PWWP2A CCAR2 CDCA8 NTMT1 QPRT NCAPD3 ARHGAP1 BIN3 ADGRA2 MRPL24 CCDC137 USP15 MED8 ZNF488 NDUFA10 TIMM8B HPRT1 ACO2 ZNF451 TERF2 GNL3L SIRPA GGCX WNT7A NOL9 IL1RAPL2 HDAC2 CLINT1 MAPKAPK3 SERTAD4 POLD3 RANGAP1 NSD3 EBAG9 GJC1 TTPA PLTP MLLT10 NME1 CHCHD7 MRPL37 RERE TACO1 GLRX2 GEMIN7 NRF1 EPG5 LRIG3 CENPL ESPL1 POLR1F GLUL MN1 SKA3 DDX39A NUDT19 ASH1L PTGS1 TIMM23 MRPS34 PREX2 SRRD KIF20A NHP2 CHST3 MCPH1 NR2F2 NOL12 DPYD DHRS2 YDJC SRSF10 POLQ MFN2 RANBP17 CDCA2 NUP62 TSLIG3A CYP1A1 RNF6 CARD10 GTF3C2 RRP12 ANKRD17 ITGB3 ARHGEF26 NOP58 SLC35A4 ZNF574 XRCC6 TIMM10 IL1RAP TMEM14B BCOR POLE3 PUSL1 NETO2 HSPH1 PAX1 KRTAP2-3 ZBTB2 PMS1 HCCS DUSP14 ANPEP RBM28 BUB1 SYNJ1 IKZF3 SCAMP3 SON AFF2 PRR5L SMAD7 ING3 MRAP2 DSP MTR SHLD1 SGF29 SGMS2 EED KLHL18 CXCL12 RECQL4 UCHL5 NALF2 EBF3 IPO4 HSPBP1 TMEM64 CHD9 SERPINB2 CHERP FGF9 ZFP36L2 H4C2 KIF1A CERCAM ATP1B1 UNC5A KHDRBS3 ZNF668 CCND3 FANCB CNOT9 TSPAN12 CCT2 MTHFD1L CRABP2 SLC4A1AP DBNL POLR1G NOP9 GOLGA7 RRP7A VRK1 SPATS2 RNF130 EFTUD2 LSM7 PTPRG BCS1L NGFR ATAD5 UBE2Q1 G6PD FERMT1 ADRA2A ANKRD54 YY1AP1 HMGA2 SUSD4 TPM3 ZBTB6 GMPPB PYCR2 TP53I11 SOX13 SLC39A3 TCOF1 KHDRBS1 GTF3C5 LAS1L ORC1 MCFD2 ZNF593 MTLN PPP1R1A NF2 XPO4 HHIPL2 SLC30A1 PDS5A ECI2 SALL3 MID1 ZNF280C KCNQ2 MAK16 EARS2 ZNF519 RARS1 TMEM120A GIGYF2 PTK2 REEP4 TBK1 DLC1 BYSL SATB2 LACTB2 SFT2D2 TOMM40 PAPOLG L3MBTL4 VPS37A SRM HTRA3 PSME3 TADA2A SDF2L1 TIMM17A R3HCC1 PYCR3 PODXL PREP SURF6 UGGT2 MAP7D3 NAT1 SMIM7 AUNIP NKIRAS2 TARBP2 MYO10 FAM3A SOS1 DFFA TGFB2 DOCK5 UNC5B SLC19A1 CST3 AOX1 ATP10A TFIP11 ADRA2C INTS9 LBH SPRYD4 ADORA2B ETHE1 TPRKB FBXO32 DNAJC11 NOL11 APEX2 SLC67A1 SEC14L1 RBM26 RBM24 GPATCH4 RTTN ZHX1-C8orf76 ESF1 TRRAP RBX1 SZT2 KAT6A RSPO2 NKRF DCSTAMP BGN C11orf24 CDC23 ZNF407 IGFBP6 PRPF19 AAK1 SERPINB7 FPGS TUBA4A YIF1B HS6ST2 COL6A1 SVIP HGH1 POLR3H MTX1 THRAP3 EPHB6 SF3A2 ADAMTS2 SPARC SRA1 ATAD3B HAS2 FOXF2 CALD1 TNPO3 HOMER3 FAM120A DOT1L SUGT1 SPATA13 METTL9 SPTY2D1 NUP43 MAMDC2 SHC1 LZTS1 EMILIN2 PITHD1 TTI2 MDH2 CBX2 PDE6D ESX1 FOSL1 EMP1 SDC2 ARSB ANO1 TENM2 POMZP3 SMIM13 WDR43 ENAH JARID2 PIGK TRMT6 ELK4 GRP LRWD1 VTI1A SLC52A2 CHST11 PHLDA2 RNASEH2B NPRL3 COX8A SCLT1 CLN8 SLC4A4 GNL2 STRA6 ARID1A QTRT1 MPC2 GNAL ZNF638 SCARB1 KCNC3 PALM2AKAP2 NOC2L PPIE IL24 TLE1 MMACHC RSU1 ADCY3 LTO1 PLPP4 ATG16L1 SIRPB1 LARP4 TFPI2 MTCH2 SGCD FAM174C STOML1 TNS1 MRPL17 NDUFA6 LIN9 PLK3 TUBB3 SEMA7A ISG20L2 TMC7 FAM174B HSPA4 TEX261 RPP40 TKT PANK2 G3BP1 PLEC MRS2 ATG7 GFOD1 TALDO1 HDLBP RNF152 TCF25 CDADC1 TBC1D30 ZNF789 SURF2 AZIN1 ABCB10 ITPRIPL1 DNAJA3 PRKDC PUM3 ATOX1 PTBP1 BAIAP2 MIMS1 SHISA9 B3GALNT2 ZNF275 UTRN RAB2A HAUS7 AIRIM SUV39H1 TIMM8A SPOUT1 PIGF CAD ZNF700 CDK12 UBE3C LYAR GPS1 KIF22 CBLL1 ZNRD2 PRKCE PLA2G7 SNU13 FOXF1 FGFBP1 KBTBD7 ARHGAP32 ACAP3 AIFM1 SBSN RNPS1 PKMYT1 LPA GADD45GIP1 GCLM DLG1 TROAP EN2 FLAD1 FLNA RBFA SLC38A10 NFKBIB MRPS30 CENPW DCLRE1C NRK PLXNA2 GDAP1 GLE1 PSTPIP2 DLAT KRTCAP2 TCF20 OXCT1 MED4 CLMP POLR3A WDR5 XKRX RBM17 TCF7 THG1L SYNGR1 GPX3 CYP2B6 ALG3 CENPO NMT1 MEAK7 TTC4 ASAP1 TIMP2 BPTF ADGRL3 MED13 B3GALT2 UNC5D MED27 ZUP1 FAP WDCP DCAF13 USP36 ERG CACNA1H SLC16A2 CKAP5 GSR IER5L JMJD6 WDR46 CCDC59
